Paper: PMC10588020 (part 3 of 4)
Source: Rummagene, which extracts columns of genes from supplementary tables. Genes are given as human symbols even where the study used another organism, and not in the table's order.

Column: 13059_2023_3080_MOESM10_ESM.xlsx-cluster6-Unnamed_1
Genes (1395): ALDH2, BSG, PECAM1, ARSA, CUL9, CPNE1, TSC22D3, TRIM47, SELENOF, DUSP1, RARRES2, SYNRG, EVL, TFE3, ELN, PRDX4, XBP1, ROCK1, GREM1, HLA-E, ZZEF1, CYFIP2, JAK1, EHBP1L1, COG4, RABGGTB, ILF3, NRP1, RBM25, HDAC8, SLC4A1, RNF146, MAP3K2, PTK7, JAK3, VMP1, SMG6, MT1X, FAM53B, BCS1L, MCTP1, PRR16, WAPL, C1orf122, AHI1, ZNF195, PTGES2, CNTRL, CNTNAP1, CCL5, ANKHD1, NLGN2, DNAJC21, CERCAM, TMEM141, DENND1C, LAMB3, HCFC1R1, TRAPPC1, RAB5IF, ZBTB7B, HAGH, PLEKHA7, PSMA3, SNRPA, LAT2, ATP11A, DPT, ANAPC5, OGN, SEH1L, APH1B, LMO7, MLKL, S100A9, CASC3, H6PD, SF3B2, FADD, PCOLCE, COQ9, FAM20A, UBD, SEPTIN11, ZBP1, FBLN5, CMC2, CLK1, GLS, NADK, COTL1, VBP1, RSU1, SPTAN1, PSD4, INTS4, CAD, RAB3GAP2, FIP1L1, WBP2, INF2, KPNA4, GPR171, LIF, HTRA1, IAH1, UBE2D2, PDLIM3, ID3, AKIRIN1, MACROH2A1, STAB1, TMEM259, IL6, SNRPD1, STK3, MDM4, ANXA6, FKBP15, SNX5, CENPT, ZMIZ2, DYNLL2, AQP9, SRSF1, TIE1, DDX5, WDR26, GTPBP2, KMT2C, FMOD, MKLN1, TMEM131, PXN, NDUFB7, TMEM50A, TNFRSF4, NUCKS1, CNOT1, LIMS2, LEPROT, ANKRD17, GAK, SRPK1, F13A1, CXCL16, DHX15, POLR3E, TAP2, VCP, EDC4, TPCN2, SOAT1, PDPN, ENPP4, LEPROTL1, TMX3, ADAM19, ABI3BP, SIRPG, SDCCAG8, HK1, SLIRP, SMARCA4, ZNF512B, FEZ2, CD274, PPP1R15A, TAB2, SLC30A1, TRABD, FKBP5, ODC1, RBM22, GNL1, ARRDC3, SRSF5, VPS13C, CHKB, TMEM176B, TNFRSF10B, SOD2, PACC1, TENT5A, HSPA9, TCIRG1, ACADVL, PRKDC, HMCN1, POLD1, SMC1A, BLVRA, H1-5, C2orf68, OSGEP, AHNAK, FBXW7, TCOF1, CD6, APPBP2, ZFYVE26, VPS16, SEPTIN6, PRKCD, TGFBI, CAPZB, TUBG2, COL3A1, STK17B, PTPRC, ARHGAP4, WDR81, NARF, TMBIM4, DNAJB11, KDELR2, PRDX6, PCK2, NDST2, RIPOR3, ELOVL5, PSMB10, SIN3B, DDB1, INPP4A, SART3, IKZF1, CTNNA1, H2AC21, CCT2, GRAMD1A, LDB1, MXD1, CD96, MYO19, FOXP1, SS18L1, SFTPC, ARL6IP4, RASSF2, ETV6, OLR1, GCN1, CCL19, SRP54, FLT4, PSMD11, GBGT1, ANKRD13D, SPRYD3, INPP5B, TMEM59, SMARCA2, MFAP4, ARHGAP15, APOE, GPX3, GSK3B, NOL7, BPTF, UTP6, SYMPK, FN1, DTX4, HDAC7, WAS, LMAN2, CLEC4D, GPATCH2, SPARCL1, ANKRD44, VEGFA, NANS, CA1, RNF213, CTSS, TRA2A, DENND4C, SLC5A3, WFDC2, NISCH, CENPX, ISG15, PIK3IP1, HLX, TEX264, RB1, ITGA4, HEXD, CD74, TRPS1, NSD2, ACCS, ITGB2, H2AJ, ZDHHC8, REL, POLR2B, ACAA1, NBR1, CELF1, OSMR, GLRX, ATF6, PRPF3, GSTK1, ECPAS, RC3H2, PRPF18, CIRSR, ZNF276, VPS35, GSTP1, P4HB, PDK1, ZNF586, PET100, REXO1, INCENP, DNM2, TACC3, CHMP4A, TERF2, UNC50, FAM107B, LGALS3BP, LCP2, SETDB1, RAB43, SPI1, BGN, CIITA, UBXN4, CFD, STX4, CERK, IFI6, NFKBID, ARID1B, SMOX, SNX8, TAF15, CD40, HNRNPU, ENTPD4, NNMT, ST8SIA1, LTB, CALHM6, PLEKHB2, STARD7, ANKLE2, RBM33, BCAP29, EVI2A, MCM6, TPX2, H2AC11, HNRNPA2B1, PTAFR, TRIM4, PAPSS2, ZGPAT, LOX, KMT2E, MDFI, SF1, ITPR2, IL2RG, SH3BP1, SVEP1, DNM1L, NMT1, C18orf32, PPP2R3C, VPS52, FUS, COL5A2, SENP6, RAVER1, DCP1A, PPP6R1, SPARC, WASHC4, H2BC26, CSNK1D, RASAL3, SF3B1, GLYCTK, ACE, ACAD11, PTPN23, DDX3Y, PGRMC2, ITGBL1, TXNL4A, PACRGL, STOM, BAG6, PCLAF, STIMATE, SKIC3, PSTPIP2, CCDC80, RNF10, PKN2, FMNL3, GLMP, UBE2B, ABCA1, SFSWAP, DEF6, APBA2, GPRC5A, CYTH1, SERINC1, JAK2, C1R, LTA, MTHFD1, GFM2, OSTF1, H1-3, SELE, CPT1B, SLC4A1AP, ARPC1B, MMP14, PAPOLA, H2BC5, LIME1, DCUN1D3, KCNAB2, IL21R, IDH3B, ECSCR, ATG4B, PMP22, CDC23, IL1R1, CDKN1C, BAZ1B, ERH, HUWE1, TBC1D22A, ACP1, LPGAT1, B2M, LILRB2, RNF187, CBLB, ZNF280D, AGFG1, AP1M1, NUB1, UBR2, BCAM, ASXL1, CCNK, HLA-DRB5, CLIC4, IGFBP4, PITRM1, DHDDS, DUSP2, MCM5, PDGFRA, TYROBP, PSMD6, XPO1, STAMBP, GBP1, TRIB2, SPON1, FLOT2, LRRC40, MKNK1, GPNMB, CD163, CCAR1, ECHDC1, WDR75, ZNF384, FBXO9, VIM, IL3RA, TALDO1, STX16, TBC1D10C, ACKR1, PLK3, EBI3, CAMKMT, U2AF2, PMEPA1, SELENOO, ARHGAP9, RAD54L2, PGP, S1PR1, AGER, TXN2, ATP6V1D, PABPC4, FLT3LG, MTMR6, PPP2R5B, ISLR, LPIN1, TMEM164, UGCG, POLA2, HECTD3, SLC3A2, TMCO1, RNASET2, POLD3, DARS1, GADD45A, PCBP1, ACOX3, SLC34A2, DLD, NUSAP1, CFLAR, TXNL1, MICAL3, TSC2, EIF2B5, CYTH4, RTRAF, ABRACL, PYCR2, PHF11, THBS3, CAV1, PDCD6IP, PIR, NPC2, HIVEP1, GTF2F2, CTSB, EIF3B, CUL1, KLHDC2, SRSF2, TNRC6B, ACTA2, APOL6, PLSCR3, RGS16, PRPF8, ATP2A2, N4BP1, RASSF1, ITGAX, CIAO2A, ASPSCR1, MYO15B, ZNF394, AQP4, HLA-DPA1, WARS1, ADPGK, PFKL, GHITM, VPS9D1, MZF1, LARP7, SPG7, NT5C2, INO80B, EIF3I, SRRT, MACF1, H2AZ2, LYPLAL1, ITPR3, COL6A2, CYLD, DMXL2, NME1, RBM27, KDM2A, SBNO2, MFGE8, RABEP1, MAD1L1, NPEPL1, IDO1, CD69, NCOR1, EHD2, WNK1, SLC16A3, LAT, LGALS8, TBC1D1, ACSL4, MYL9, IL15RA, MED6, HRH2, SKAP1, LRBA, BCL2A1, PRC1, CHD4, CTHRC1, JCHAIN, RNF31, SPN, TBXAS1, MT1E, SNRNP70, JMJD6, GIGYF2, SLC75A1, GZMB, MED15, XRN2, ATP5ME, CTSE, UBA7, RAB11A, CEP192, MED10, RCAN1, DENND4B, ATF6B, NBL1, XPNPEP1, PFKFB3, METTL17, DENND2D, LSG1, EMB, RBM42, MYO1G, IRF4, PIK3CD, PLEKHG3, ACAP1, S100A6, IKBKG, CLASRP, METTL3, C5AR1, ABTB1, FADS3, DTNB, CTSC, GRN, MS4A7, RIPOR2, ATP2A3, GLG1, SNU13, CNOT7, RASGRP2, DYNC1LI1, G6PD, PPP3R1, TPM1, MT1G, ZNF451, SUGP2, RENBP, PLEKHM2, RALGDS, LOXL3, PLAUR, SLC2A3, ANTXR2, AKAP8L, ABCA7, A2M, ILK, RNF169, FNBP1, EXOC3L4, NFKBIA, EPB41, STING1, PDCD5, SLC2A4RG, CCL14, LIMD2, MYO1F, SERPINF1, USP14, CEBPD, RILPL2, BMP1, UQCC1, SPATA13, CMTM6, SF3B5, RHBDF2, KLF13, SAFB, UBE2A, BCCIP, SEPTIN2, FBXO33, PLK2, CD58, SLC40A1, DNAJC7, SERPINB9, PMM2, EPS8L2, MUC1, SNAI2, TET2, SDC1, PPP1R35, LRCH4, SLA, APOC2, PPM1M, CYP27A1, SNAPC3, AIMP1, CXorf38, C1QB, USP34, COL1A1, MAST3, RGS1, IRF1, COLEC12, UNKL, ATF5, RACK1, PCGF2, ADAM9, SLC20A1, PCED1A, ARPC4, TMIGD3, AQP3, H2BC15, ALG13, TIA1, SFMBT2, IER3, WWP1, SLC39A14, SIPA1, EEF2, NAPRT, TBC1D2B, RRAGA, RSL1D1, FBN1, PRPSAP2, NDUFV1, GRIPAP1, BNIP2, VARS1, LYZ, PDSS1, INVS, ENGASE, SUN2, RGS19, KAT6A, ITSN2, RNASE1, STX8, DCN, DKK3, NFX1, MED28, TAPBP, SKIC2, SLC43A2, PPP1R3E, SULF2, PLA2G7, TNKS, XPO6, PABIR2, L3MBTL2, NAGA, TSPAN4, NDFIP1, THBS2, FOXK1, CDYL2, DISC1, CCDC71L, CLK3, RELA, CRYZL1, MNDA, HILPDA, STAT2, GCA, PHPT1, OGFR, WDR43, UTP3, CHD2, DENND3, LIMK2, THBS1, SGSH, CCR7, SLC1A3, KLC1, SAMM50, PPAN, USP15, NHERF1, CDS2, QTRT1, CCL13, SLC16A1, CYBA, PIGT, HSD11B1, PSMA2, RCN3, RIPOR1, CENPN, SFTPB, ZRANB2, ICAM1, NCOA1, FBLN1, PCM1, ASCC3, COL15A1, NUFIP2, MYADM, CCL17, CASP8, CCDC88C, DIAPH2, COL5A1, NDUFS2, GNB1, COL12A1, SMYD4, KIF26B, EXOSC10, PSMB9, STAT4, SNX10, CDV3, ATP13A1, MCM7, SERP1, TBC1D10A, H1-10, PRDM2, HNRNPUL1, CD3E, SMAP2, YARS1, CD44, IFI27, SPTLC1, SELENOP, TAF10, PIEZO1, BRD2, TMEM106A, ATG16L1, TMBIM6, TBC1D8, CHCHD7, BACC1, CRBN, HLA-DQA1, ZNF335, ARHGAP45, RFX5, EMC10, TTLL3, NAPSA, CCL21, CWC25, NUDT21, S100A8, NKIRAS2, C1QC, RAPGEF6, CREB3L1, SLC11A1, DPYD, TNFAIP2, S100A11, UGP2, CORO1C, OAZ1, DHRS3, COL6A3, WDR1, POLR2A, ZNF267, POMGNT1, CXCL13, GZMA, ATG7, APOC1, SLC38A1, CXCL10, PYURF, PGPEP1, NLRP1, LUM, NUP188, H1-0, CLEC2D, CCL18, DBNL, TXLNA, SFTPD, ETHE1, DNAJC17, STAT3, UBLCP1, CTSH, TNFAIP8, ST6GALNAC6, BAX, TECPR1, RHOT2, DOCK11, TELO2, H1-4, NABP1, KIF5B, IRF7, CBLN3, MFAP2, SFPQ, CNN2, NOP56, GOLGA1, ELMO2, AKAP17A, STK39, KLF6, CEBPZOS, AP1G2, ID1, FERMT3, CCNL1, CD81, VAV1, BMP2K, UBR1, EFHD2, DDX3X, PNPLA6, MCM3, ORMDL1, IKBKB, BAZ2A, PTPN22, MLLT6, PODXL, VCAN, COMMD3, SF3A1, NIN, HSPB6, SPPL2A, MRC2, ATP6V1C1, RBM14, ACAP2, CCNDBP1, CCDC93, NOP14, DAPP1, NELFE, PTMS, STK10, COL1A2, SP100, PSMG2, LAMA2, LOXL1, SFXN1, EID1, C7, FMNL1, ANAPC2, GIMAP7, TNPO3, ZBTB17, ATP11B, ADA2, MCAM, NCOR2, SEMA4D, SPP1, MVD, TIMP2, C3AR1, TRIM14, NAPA, GLB1, ARHGAP12, SEMA4A, SSR2, WRAP73, ARPC5, EOGT, SH3GLB1, CCNI, INTS11, RGCC, EMILIN1, APOBEC3G, FBXO7, DOCK9, ERCC5, FGD3, SH3BGRL, RAB7A, TM4SF1, OGT, SFTA2, CEBPZ, CLCN7, SPAG7, TFRC, CLEC7A, NDUFB5, RFTN1, BRD1, TOMM40, CCT3, RAB5C, AFF1, CHMP1B, ATF7, IFNGR2, PPP1R12A, DNTTIP1, MARCKS, RBM47, ARHGAP25, ALDH1A3, COX5A, DNAJA2, POLR2K, SFT2D2, IL33, TNK2, URM1, ADAMTSL4, WAC, DCAF12, HIPK1, TYK2, NPLOC4, AHR, CXCL11, KMT2B, LOXL2, TRIOBP, THOP1, FPR2, SPTBN1, FER, SATB1, CPXM1, RILP, CXCL3, FPR3, VPS4A, MAPK1, AIF1, ZKSCAN1, SELL, COG7, EDN1, NSMCE2, CSF2RB, CD82, TRMU, ISCU, CIRBP, ADAMTS4, FCGR2B, NDUFS3, NDUFA6, ANO8, RAB10, SNX20, VPS13B, GPATCH2L, PPP1R10, PGS1, MYH9, SNAP23, GTF3C1, GRK2, UNC13D, ARHGEF10L, LTBP2, ARFGAP1, METTL22, BLTP3A, ORMDL3, MORC3, HSP90AA1, ANXA7, CPNE3, KRT7, MARCHF7, PFKP, RNASEK, EMP2, PFDN6, PABPC1L, NUCB2, CWF19L1, SLAMF1, STAT6, MILR1, BIRC3, ABCA2, C3, RNF149, GPS1, BTAF1, COX15, DESI1, H4C3, COMMD10, SYT11, OXA1L, DHX8, PPP6R2, LMAN1, ATG2B, DPH7, SH3KBP1, GGNBP2, KIFC1, PLOD2, APLP2, HIF1A, SLAMF8, TRANK1, PRMT7, IL2RA, MAPK8IP3, CLN3, MOB1B, STAT1, UBE3C, CCDC8, HLA-C, CHMP2B, ITGB1, CDK6, EEF1E1, ATP6V1B2, CORO1A, COL6A1, ROMO1, ANKRD11, SRP72, CLEC4A, OLFML3, PNN, NAGK, NFKB2, MOB3A, SERPINE1, MAPK14, SDR39U1, MARCKSL1, SEPTIN1, PUM2, MVP, MAP3K1, LCP1, PRKCB, TCF21, PSMA1, PPP4R3A, PODN, MARCO, COPE, DNAAF9, CEP295NL, MXRA8, CHIC2, PHC2, TUBA4A, NDUFAB1, HAPSTR1, UFD1, CAMTA2, DPM1, DHPS, SMAD6, PCNA, DDX17, GBP5, PLTP, SAMHD1, PSMD1, TEPSIN, IFFO1, ZNF281, CYBB, HLA-DMA, SH3BP2, MGAT1, COPS6, SCPEP1, C1QA, PLCG1, HNRNPD, PCMTD1, LARP1, MXRA7, POLR2L, CD84, RGL1, CEACAM4, PI15, PHKG2, RASSF4, COX6C, LCK, NLRC5, PAG1, APEH, ACOT7, PSMA5, ADAMTS2, PRPF6, HLA-DOA, USP4, XRCC1, TCERG1, PLD3, IGFLR1, MITD1, KCTD17, SENP3, RELB, TRPV2, SNTB2, RBM12, HMGB1, DGLUCY, ATP6V1A, ARHGEF1, MAF, EIF4G3, MSR1, ANKRD10, SLAMF7, SF3B3, DDX27, CXCL9, FOXN2, EZH2, SPECC1L, EPCAM, USF1, ATP9B, KMT2D, GRINA, TRAF3IP3, PFDN5, PTPRE, TRIM22, AP5B1, WIPF1, JUNB, MAPKAPK2, SETX, ADD1, ERCC3, SRRM2, CCDC102B, CCND2, RIOK3, MAP3K8, AP3D1, QKI, CSTF3, FANCD2, CTTN, IDH3G, GNL3, MAN2B1, CSNK2B, POGLUT1, MROH1, PAFAH1B2, CD5, RAB8B, CAVIN1, TSPO, ARMH1, KLHL42, WWOX, STAG1, LXN, DGKA, MS4A4A, PPIB, CBFB, LRP10, COL14A1, SMC3, LPP, FCER1G, SPOCK2, CTSA, NUDCD2, TRAF5, DDX21, PHC3, SCFD1, CDC25B, PSMB7, MMADHC, TMED3, PTPN6, IRAK1, FYB1, PES1, VPS29, PFDN1, TAP1, NDEL1, SON, NOP2, TIMP1, ACP5, MARK3, PHRF1, NUPR1, HCLS1, HGS, AEBP1, IL7R, LY6E, PCOLCE2, FSTL1, CDC123, ARHGEF3, TRAF1, STK4, EIF6, FKBP10, ATG16L2, CD46, STXBP5, CDK17, ACIN1, TM6SF1, C1orf116, SEC61G, RBX1, ADAMTS9, GLUL, CSTB, LAPTM5, CHPF, CST3, FGD2, CSF1R, MUS81, SNX13, FLOT1, MYL12A, CD247, HYAL2, CYP27B1, STRADA, TNFRSF6B, TANK, U2AF1L4, PDS5B, DNMT1, ZBTB11, SQOR, WDFY4

Column: 13059_2023_3080_MOESM11_ESM.xlsx-B_Plasma-Unnamed_1
Caption: the highest proportion of SARS-CoV-2 viral spots (Additional file 10: Table S10, Additional file **11**)  Additional file 11: Table S11. Colocalization analysis results of COVID-19 sections within cell types. Differentially expressed genes in SARS-CoV-2+ vs. SARS-CoV-2- spots within cell types across COVID-19 sections. Differential expression analysis between SARS-CoV-2+ and SARS-CoV-2- spots within cell type clusters across COVID-19 sections overall used Wilcoxon rank sum test and DESeq2 negative binomial distribution tests, p-value < 0.05
Genes (1405): PCK2, TCEAL8, DDX17, TYK2, EVL, HAGH, MROH1, BTG2, SLIRP, MCRIP1, CXCL2, MFAP4, ARPC4, CD46, CTSC, CSF2RB, ACKR1, SLC35F5, CD84, VPS8, MARK3, NRP1, MT1G, SPECC1L, BGN, BTNL9, TYROBP, KCNAB2, TMBIM6, GPRC5A, INO80B, ME1, TATDN3, IDH3B, SKIC2, APOC2, GCN1, DNAJA3, FOLR1, NISCH, SLIT3, EPCAM, WDR3, FPR3, BCS1L, PIK3IP1, NKX2-1, IKBKG, DHRS3, PRPF38B, IFT74, HLA-DMA, CDC5L, ZZEF1, RARRES2, CYFIP2, ST6GAL1, MLLT6, HUWE1, SFPQ, EEF2, ARHGEF1, RAB10, IAH1, NAPSA, LPIN1, ECSCR, PSTPIP1, HDAC7, CLASRP, GET1, PTAFR, PSMB10, FSTL1, KMT2D, PDGFRA, ATP11B, ITGA6, MCF2L, CLIC5, ABRACL, ADD1, FLT3LG, CD40, TAP2, MYADM, CCNI, UFD1, SH3BP2, EIF2AK2, HCLS1, ATF6B, SSR2, ANKHD1, RSL1D1, SELENOP, PAPSS2, ISCU, PLD3, AAAS, STAT6, ARHGAP45, REL, GLRX, PCBP1, ESAM, ARRDC3, CASP8, KLC1, ZNF451, SPP1, MKNK1, SF3A1, KLHL42, GLMN, IKZF1, SETD5, WDR1, POGLUT1, LMNA, WDR75, TSPAN4, PSTPIP2, MYO1G, MAP3K1, CENPN, RNF31, PDLIM3, CRK, CIITA, DCP1A, TSC22D3, CRYZL1, TXNL4A, ATF2, OAZ1, MYO15B, LIME1, DDB1, NUDT21, ARHGEF3, DHX8, SPTLC1, TBC1D2B, BRD2, SOD2, CRKL, LMAN1, MYL9, CCNK, APBB1IP, TUT4, ETV6, ID1, CHD4, PSMB9, SLAMF7, RB1, WAS, OGFR, TGFBI, ZNF586, ACAP2, TCERG1, PAFAH1B2, IER3, GPX3, ADAM9, GREM1, PTPRE, SDR39U1, ZEB2, NLRP1, EMP2, ACAP1, VPS52, IFI27, TCIRG1, NT5C2, SLC75A1, RSAD2, GBGT1, HILPDA, VEGFA, SYNPO, STX4, CENPX, GNL1, DYNC1LI1, SUGP2, TXLNA, PSMD11, S100A9, SFTPC, SKAP1, NANS, NPHP3, SPON1, AP1M1, PPP6R2, CRBN, STX16, DISC1, RBM25, TSPO, C2orf68, RELB, CMTM6, PLK2, POLR2H, CD44, CAD, RIOK3, USP14, EIF2B5, TBC1D10C, CCL13, SART3, PPP1R15A, IGFBP4, MYH9, PRELP, SRSF5, CCAR1, TRMU, DUSP2, PHC3, COG7, PPP1R12A, MICAL3, GTF2F2, ITGA4, SUN2, WDR26, NADK, EIF5, LRBA, CAPG, PDK1, TNFAIP2, PLA2G7, UBE3C, SLC39A14, ARHGAP15, CLDND1, CYBB, VMP1, PPP4R3A, FCGR2B, ZKSCAN1, NPC2, PCM1, STARD7, CLIC4, SLC2A3, STRADA, TBC1D8, CERCAM, CCL21, COTL1, C1QB, NPLOC4, PSMA2, C7, SRP72, ACSL1, TIA1, H1-5, BCL2L11, GCH1, TFRC, MCM5, IPO5, POLA2, MYO1F, PPP1CB, IL2RG, DDX3X, FEZ2, COMMD3, ALDH1A3, ANAPC7, TGM2, STK4, C3AR1, SF3B2, TMEM106A, H2AZ2, DNAJB14, CAPZB, PNN, CCDC93, GBP5, ZNF692, TRIB2, ITGB2, ANO8, RASSF1, SLC20A1, U2AF2, VPS53, CFI, JUNB, SFXN1, ATP9B, SLC43A2, BTAF1, WDR43, VBP1, DHPS, H2AJ, ZNF280D, EFNA1, ERLEC1, C18orf32, TMX3, SERINC1, BMP2K, H1-10, CLIC3, SRRT, ANGPT2, TMCO1, CHI3L1, RALGDS, LRRC59, COL1A1, HLX, SLC1A3, NUCKS1, LTBP2, PICALM, DAPP1, BPTF, ATP5ME, DHCR24, STAB1, SLPI, WAPL, RASSF4, VPS29, REEP5, CIRSR, FANCI, LTA, ZNF394, RAF1, ADAMTS9, LEPROT, FBLN5, TBX2, UTP3, TNFRSF6B, PABIR2, ANXA6, SMG6, SOCS1, GTF2I, SPARCL1, EMC10, TSFM, THBS3, SMAP2, ZNF101, RASSF2, PRCP, PAM, USF1, METTL22, INTS11, NPNT, CAB39, ZMYND8, IRF1, TUBA1B, C3, AQP4, APOE, VIM, CLPTM1L, NSMCE2, CFD, TMEM131, ANAPC5, USP4, RAB24, DNM1L, TMEM50A, TM4SF1, CLU, SPATA13, CSF1R, ARCN1, TUBG2, GLB1, SQOR, FKBP15, MRC2, BEX3, ATF3, DUSP1, AKAP8L, NOP2, TBC1D10A, CD163, ATP6V1B2, CDC23, XPO6, RNF10, ALOX5, IL3RA, RGS19, DCAF12, IDH3G, MAPKAPK2, CRLS1, IL33, SOD3, IL15RA, DNAJC10, RBM14, RAB2A, ABI3BP, QTRT1, TCF20, PLK3, MED10, NUFIP2, HSPB6, CBLN3, CORO1A, AP1G2, FMNL1, ACCS, THBS2, TBXAS1, SFT2D2, CHKB, SNX20, HK1, POLR2L, PSMG2, CDC26, BCKDK, LSM8, OLFML3, CHST15, PCOLCE, KRT7, TMEM259, VPS13B, NELFE, ENPP4, SPAG7, DPAGT1, TMED3, CLASP1, PYURF, CLK3, SPPL2A, HIVEP1, RCC1L, UQCR11, KLHDC2, PRDX4, THY1, HCFC1, SNAPC3, SLAMF1, IFNGR2, HM13, MAP3K2, CAMKMT, GSK3B, SEC31A, PSMD14, CCNL1, ERCC3, NDUFS2, NDUFB7, HLA-DPA1, NAGK, GTPBP2, PPP1R10, RELA, CEBPD, ERGIC1, CLSTN1, SEH1L, ALG13, WWP1, LAMA2, PSMA5, CXCL8, RSRC1, ARPC5L, NDUFA6, FNBP1, TIMP2, FUS, RAB5C, RNF187, SELENOO, GPS1, SRPK1, TAB2, DPYSL3, C19orf33, CFLAR, DKK3, FBLN1, ITPR2, TBC1D22A, PRRC2A, PACC1, STAT1, BST2, PSME4, ANTXR2, STK3, EHD2, AQP1, NAPA, NUP188, HLA-DOA, CXCL9, LGALS8, FCGR2A, PLCG1, DLD, ADIRF, CD58, COL6A3, METTL3, CXCL11, LYZ, CAMTA2, SNTB2, SELENOF, ZBTB11, PLEKHA7, VARS1, CDV3, SPTAN1, DNAJC7, UQCC1, DLG4, APOL6, PIBF1, ZMIZ2, EDF1, XRN1, HEXD, SMAD2, PRPF8, YME1L1, RENBP, MS4A4A, TRIM22, SP100, APH1B, TRAF4, EHBP1L1, TNKS, NME1, PCLAF, ZFYVE26, INMT, ZNF514, PTPRC, CCL5, METTL17, MX1, LAMP3, SF3B3, ERH, PSMB7, DEF6, SEL1L, HIF1A, CHMP2B, LMO3, GSTK1, GJA5, DNM2, NRDC, HSPA9, UGP2, IFFO1, WASHC4, CTSB, CSTF3, ORMDL3, AHNAK, LAMP2, LCK, BIRC3, CDC123, SON, CWC25, ATF6, MGAT1, IL2RA, LGALS3BP, MZB1, DMXL2, CD69, USP34, VCP, PPP1R14A, EPHX1, BACC1, FPR2, PNPLA6, NARF, ATP2A3, FAM20A, DGKA, SH3BP5, COPE, SEC61G, CMC2, PRPF18, COQ9, EIF3B, TM6SF1, LAMB3, XRN2, WFDC2, ARFGAP1, ORMDL1, SPNS1, SLC44A1, MKI67, NFKBIA, ADAMTS2, EPB41, NDEL1, XBP1, MCAM, F13A1, ADAMTS4, PITRM1, FLOT1, CCDC71L, NUSAP1, EFHD2, STAG1, PSMD1, GIGYF2, EIF4G3, MUC1, RASGRP2, ABCA1, ITCH, MFAP3, NOL7, RBM27, CST3, CD247, LXN, UCHL5, BNIP2, CALHM6, CDC50A, MILR1, FXYD5, UBA7, MDFI, ELMO2, DAXX, SNAP23, TRPV2, CTTN, BNIP3L, ANKRD13D, APOC1, LY6E, TRIM47, DLG1, H2BC26, SEPTIN2, RBX1, GLYCTK, IRAK1, SMARCA2, RTRAF, PTK7, NDUFAB1, DENND4B, MBOAT7, HOPX, ERGIC2, SCPEP1, ATF5, P4HB, HNRNPA2B1, MED28, CNOT3, ANXA3, CERK, INF2, ALG11, IVNS1ABP, ARPC5, KPNA4, GPC3, ABCF1, ARFIP2, SCGB3A2, UBL5, NLGN2, IL7R, PAPOLA, HNRNPU, SDCCAG8, UBR1, HDAC8, KCTD17, MAMDC2, APOBEC3G, DCN, S100A4, HYAL2, TCF21, LY6G5B, SLC38A1, XRCC1, GRK2, ACP1, SLAMF8, SNRPA, FADS3, UNKL, ARSA, RIPOR2, APEH, ATP6V1D, STK10, BAG6, COX6C, U2AF1L4, PXN, TAF10, STOM, SUFU, RAB7A, S100A8, B4GALT1, SETX, CCT2, LAYN, FGD2, MT1E, LMAN2, WDFY4, AGER, ID3, MPHOSPH9, COL3A1, INPP5B, CDC25B, NAPRT, SENP3, NOP56, C1QC, PHC2, GBP1, RBM12, TOMM40, ETHE1, PHKG2, CACUL1, CNOT1, SNRNP70, AKR1A1, CRISPLD2, SH3BGRL, MSR1, GAK, PHAF1, ILK, PNRC1, AIF1, LCP2, DDX19A, RUVBL2, CUL9, GPATCH2, CPNE1, LGALS1, SPI1, CHURC1, CD74, NFKB2, PHF11, TCEAL9, JAK3, GRAMD1A, CTNNA1, PI4KA, GADD45A, OGT, COL6A6, PYGB, STIMATE, FOXK1, IDO1, EMILIN1, GPATCH8, SLC4A1AP, DDX5, ITGAX, PDLIM2, ISY1, TRAPPC1, DNAJC17, COL6A2, NUCB2, NARS1, MDH2, TRPS1, AQP9, IRF7, ACIN1, H2BC15, BHLHE40, FGR, KLF6, BRD1, INCENP, MMP14, CLEC3B, UBR2, FOXP1, TCOF1, TRAF1, GHITM, MXRA7, SLC25A37, ENTPD4, APLP2, FIP1L1, FBXO9, ZNF276, PLAUR, PDPN, CARD9, SDF2L1, TTLL3, SEPTIN11, IKBKB, ACADVL, AP5B1, RNASEK, BAZ1B, PHRF1, DDX21, ITGB1, CDYL2, ACSF3, LAMP1, TAP1, RNASET2, PTPN23, KMT2E, EPS15, BRD3, PPP2R5B, CYP27A1, PPP2R3C, DENND2D, ELOVL5, ACAA1, CCNDBP1, SNX13, SDC1, CDH1, NEMF, RAVER1, ACOT7, SRSF1, HLA-E, SELL, CCDC167, SEPTIN1, CIRBP, TPM1, NDUFV1, CA3, SELE, APBB3, ALDH1L2, SEC22B, FAM107B, CLIP4, HSP90AA1, CD274, NSD2, TXN2, CLK1, ACTA2, UBXN6, UBXN4, SCFD1, SAMHD1, TERF2, CENPT, PGS1, GRINA, LEPROTL1, EEF1E1, SNRPD1, CLEC2D, MAP3K8, AHR, ARL2, CKB, ATG4B, ACSL4, MLPH, TMIGD3, PHF20L1, RGS1, OSBP, AQP3, MED6, CCDC88C, LAPTM5, LITAF, ITPKC, THOC5, DDX27, UNC50, RPF1, CNOT6L, OSM, DPH7, ZNF335, RFX5, LRCH4, KDELR2, CHMP4A, REXO1, DARS1, FADD, LMO7, JMJD6, MAPK14, DESI1, COL1A2, GFM2, LRRC40, SF1, CHPF, CTSE, SF3B1, SVEP1, DNAJC21, CCL18, C1orf116, ARID4A, AHI1, YARS1, ANKRD17, EIF6, SGSH, RGCC, ATP6V1A, LUC7L2, CTSH, ZDHHC8, GRN, SYNRG, STAT3, SBNO2, ZC3H7B, BAX, ICAM1, SFTPD, GSTP1, PRDM2, DNAAF9, RBM22, KIF5B, AFF1, ZNF598, ARHGAP9, NDST2, CSTB, SPG7, DEPP1, STK17B, VPS4A, TIMP3, RGS16, SMC1A, POLD1, XPO1, PREP, JAG1, FBXO7, LTB, CCL14, EXOSC10, ARHGEF10L, SENP6, PLSCR3, MT1X, RBM19, FERMT3, FUBP1, GLUL, MDM4, TMEM176B, SLC11A1, SLC5A3, PDGFRB, ABCA7, CXCL3, MED15, MAPRE2, STAT4, PSMA3, CELF1, CHMP7, GLG1, RRAGA, PRPF40A, EIF3I, NLRC5, ST6GALNAC6, THBS1, CBFB, ALG5, EID1, JAK2, POLD3, ANKRD11, POLR2B, LCP1, ATP1B1, TCF25, PTMS, BCAM, S100A11, PPAN, RNF213, TAF15, NABP1, SPAG5, OSTF1, NPEPL1, TNFRSF10B, ROCK1, SRSF2, CDK17, ACOX3, KIAA0232, COX5B, NRF1, ZNF281, GLS, SLC4A1, STK39, RAB5IF, LRPAP1, B2M, CUL1, AGAP3, INPP4A, CPT1B, AGFG1, PLVAP, ZNF544, TANK, DHX15, CYP27B1, BLVRA, MIF, SFTPB, CIAO2A, RABGGTB, DNMT1, SRRM2, TNK2, HMGB1, PPM1M, SNAI2, HGS, NOP14, CXCL10, TNFSF10, CAV1, TRAF3IP3, SEMA4D, BCCIP, BRAP, SMARCA4, ODC1, RHBDF2, GZMA, IL6, ATG2B, RNF19A, MAPK8IP3, WNK1, JAK1, COG4, MOB3A, DBNL, BMP1, CEBPZOS, UBE4A, LUM, ARL6IP4, PMP22, PFDN5, TACC3, WAC, A2M, RNASE1, NUB1, PLTP, ARHGAP25, PRKCD, CNBP, SERPINE1, S100A13, GART, PRKDC, ABCA3, NUPR1, SS18L1, H1-3, GPNMB, MAPRE3, HCFC1R1, CTSS, TIMP1, POLR2A, IFI44L, SEPTIN6, NCOR1, UBE2A, RC3H2, H1-0, EGLN3, ADAM19, PTMA, DCUN1D3, PLEKHB2, CD96, H2BC5, RFT1, UBA5, ATP2A2, ASCC3, NNMT, RAD54L2, ACP5, AFAP1, GRIPAP1, SH3BP1, ANKRD10, ARID1B, CHCHD7, RCAN1, ANXA7, JCHAIN, UBD, MCTP1, SAFB, KDM2A, ASPSCR1, SLC16A3, RHOT2, ZNF512B, CD3E, ZRANB2, GGNBP2, KMT2B, PFDN6, VPS16, CAMK2D, POLR3E, USP15, APEX1, SRP54, AP3D1, PRC1, MARCO, LPCAT1, MARCKS, PFKP, CCL17, ZNF384, CAMTA1, MNDA, POMGNT1, PIK3CD, DDX3Y, COL15A1, DPYD, PDSS1, PCMTD1, LAT, PFKFB3, SNX2, UBE2B, CHD2, DDX1, BAZ2A, PRKCB, PTPN6, TXNL1, URM1, POLDIP3, CDK5RAP2, OASL, LIMK2, NAA20, ECPAS, MXD1, PSMD13, SFSWAP, VPS35, LAT2, QKI, MCM6, NFKBID, TMEM100, RAB11A, ENGASE, ATG7, VPS9D1, ZMYM6, PRSS23, PI15, STAT2, MOB1B, NIN, AIMP1, NRAS, ARMH1, SERP1, TEX264, PREB, CAVIN1, RNF149, ACAD11, IL21R, CWF19L1, FKBP5, ANKRD44, ATG16L2, TLR2, TM9SF4, MFGE8, FER, MACROH2A1, VWF, THOC7, MYL12A, CTSL, NSMCE1, SH3GLB1, RAB8B, MAF, SNX10, ADPGK, ZBTB7B, CCL19, PXK, COL6A1, PISD, C1R, MTHFD1, LAMA4, ISG15, NDUFS3, LIF, ALYREF, DTNB, DUSP22, ANKLE2, HLA-DQA1, WBP2, DHDDS, PYCR2, PPM1K, LYPLAL1, TRIM14, PRDX6, CLEC4D, NAGA, RAB43, HLA-DRB5, WDR27, SH3TC1, EZH2, GPATCH2L, HNRNPD, ARHGAP11A, C1QA, SAMM50, PDCD6IP, WARS1, CLEC7A, GANAB, FBXW7, CDKN1C, LY96, PPP2R2D, CYTH1, INVS, SUSD2, AFF4, RBM33, CCDC47, NDFIP1, JAM2, GOLGA1, GCA, PSMA1, DPM1, KMT2C, CSNK2B, SLC34A2, LDB1, TNFRSF4, PABPC1L, RBM5, KLF13, GNL3, ADAMTSL4, FRYL, ARPC1B, ZNF267, PUM2, EDC4, H2AC11, CLDN4, PCED1A, CISH, ERCC5, MZF1, CCT3, CCDC102B, ZC3H15, LBH, PSMD6, PES1, CYTH4, SFTA2, RIT1, DPT, DDRGK1, PODN, DNAJB11, ATP6V1H, COMMD10, RABGEF1, IFI6, FAM76A, TECPR1, ZNF407, GLMP, MXRA8, BCAP29, IGFLR1, SCGB1A1, CPNE3, PPP3R1, SYMPK, CEP192, BCLAF1, CLEC4A, NUP62, PGRMC2, SEL1L3, ECHDC1, KAT6A, PLS3, SLC40A1, SKIC3, UNC13D, MAPK1, MKLN1, MCM7, HLA-DMB, MAN2B1, MAST3, SF3B5, COQ10B, ITPR3, DNAJA2, FYB1, TRA2A, CCDC61, CYLD, RILP, COL5A1, SLFN11, IFI44

Column: 13059_2023_3080_MOESM11_ESM.xlsx-Endothelial-Unnamed_1
Genes (504): CYBB, TFRC, SF3B1, OAZ1, MXRA8, TRIB2, SH3GLB1, EVL, HLA-DQA1, ERCC3, DPH7, EXOSC10, RNF213, TANGO2, LMAN2, IKBKG, ACADVL, PROCR, ARID1B, RAB10, CHMP2B, FERMT3, AHR, MAPKAPK2, CYP27B1, STAB1, CD52, HLA-DPA1, JAK3, HLA-DRB5, COG7, CMTM6, NFKBIA, MYL12A, NRAS, NUP43, ESAM, CXCL9, WARS1, JCHAIN, TNFAIP2, PPP2R3C, BRD2, ZNF384, DEF6, USF1, SRP54, CDYL2, TNRC6C, APH1B, GRK2, FAM107B, IL2RA, GNAI3, STK39, OSGEP, ETHE1, CD40, SETDB1, TPX2, TMBIM6, RIOK2, ACIN1, S100A6, CCNL1, HILPDA, ROCK1, CHKB, RIOK3, DNAJA2, SF3B3, RGS16, VPS13B, LGALS1, DGLUCY, VPS29, MCTP1, DPYD, TXLNA, ARHGAP15, ZBTB11, DISC1, IER3, NICOL1, METTL17, GREM1, SPG7, ATF7, GPRC5A, ERH, IFFO1, RNF169, NFKB2, LTB, STAT2, DIPK2B, CCL13, INF2, ECSCR, LRRC40, MXD1, GLUL, STK38L, IGFBP4, TCIRG1, KMT2C, SLC34A2, DENND2D, PHC3, DDX3Y, BSG, ANKRD17, ATG16L2, HYAL2, TSPO, C6orf136, MED15, ABI3BP, DAPP1, H2BC15, CCL17, KLF6, RARRES2, KIFAP3, TRIM22, REL, DDX3X, GHITM, SNAP23, AEBP2, ARL6IP4, PRKCB, ANKRD10, CFD, PPID, MNDA, AIF1, SELENOO, LEPROT, RNF187, VIM, STK10, SLC35F2, CBFB, FMNL1, PFKFB3, LCP1, C3AR1, UNC50, ARPC1B, CXCL10, YWHAG, POLA2, ANKRD44, METTL22, RELB, HNRNPA2B1, NUDT21, EHBP1L1, PPP2R5B, BNIP3L, PRIM2, B2M, SNX10, RBM25, ACCS, CORO1A, CXCL11, SOD2, UBXN4, JAK2, SNCA, SLC30A7, CLEC4A, FUS, GPX3, HIF1A, PSMB9, CCL5, PCED1A, TM4SF1, CAPZB, SEL1L, PRDM2, SF3B2, MARK3, SOS2, MKI67, SMARCD1, PDS5B, TASP1, HNRNPD, SMARCA2, CD74, PSMA1, ZNF281, FNBP1, NUFIP2, DBNL, ACKR1, ACSL4, PDPN, GNL3, PFKP, GRAMD1A, PPP2R2A, MS4A4A, ACBD6, SRSF5, PAPSS2, TCOF1, WAS, SIRAL2, SENP5, SMAP2, CTTN, CLIC4, GTPBP2, A2M, GBP1, CIITA, TCF21, H1-10, TACC3, SIN3B, RAB7A, RASSF1, FYB1, WDFY4, ERCC5, SRSF1, DDX17, SH3BP1, SERPINE1, EFHD2, LRBA, WDR26, XPO1, CAMTA2, NIN, MICAL3, MAP3K2, ZNF76, AIMP1, WDR1, ABCA7, USP4, DGKA, ANKRD36, SPATA13, STIM2, EEF2, COPE, SFTPB, SMG6, C7, SRPK1, RNPEPL1, SPARC, RALGDS, DNAJB11, SP100, SLC20A1, ACOX3, GLYCTK, WBP2, ADAMTS2, SEPTIN6, ID3, ASL, CYFIP2, SLC75A1, ANXA6, UBD, CBX5, PI15, STAG1, CLDND1, CFLAR, NPEPL1, PGS1, ZNF800, SBNO2, ELOVL5, CHURC1, TAP2, PLTP, CCDC88C, IL6, IL7R, FEZ2, PSMA3, HLA-DMA, TNFRSF10B, REST, RABGEF1, IFT20, FKBP15, VCP, H2BC5, MAPK7, CBLN3, AMBRA1, RBM33, MLH1, ASCC3, EXOC6B, MMRN1, LPP, SLIRP, BTNL9, RENBP, STAT1, ADD1, SPAG5, TNFRSF6B, PIK3CD, ARHGEF10L, ATP2A3, ATP5ME, EGLN3, RNASE1, CCL21, BACC1, ZMIZ2, SRSF2, WNK1, CSTF3, ZNF280D, ITPR2, TBXAS1, SLAMF1, FIP1L1, QKI, CD96, SLC4A1, UFD1, COTL1, MCM7, STOM, GET1, SNTB2, TELO2, JUNB, SART3, XBP1, STK17B, NNMT, ENTPD1, EXT1, STARD4, SOD3, ITSN2, SFPQ, FKBP5, PLEKHM2, GZMA, MKNK1, PML, AGER, CUL2, CFI, MED28, STX16, HSP90AA1, RBX1, LAYN, CD274, DHX8, TRMU, TMEM165, NUCB2, EEF1E1, BMP1, ARHGEF1, U2AF2, SRRT, CLEC3B, DNTTIP2, TMBIM4, LYZ, PCBP1, GBGT1, PSTPIP1, SFSWAP, CYLD, CCDC102B, ZNF675, KCNAB2, RICTOR, ZNF512B, VPS52, JMJD6, XPO6, GBP5, SELE, CASP8, DDX5, DLD, EPS15, SGK1, CBX3, IL21R, CNOT1, SPI1, HDAC8, RGCC, NMT1, USP14, SLC2A3, ARHGAP9, ICAM1, SELL, HAGH, SEH1L, PPP1R12A, CTSH, ATP6V1C1, FANCI, CEACAM1, APOE, S100A8, CD163, PSME4, CCAR1, SS18L1, LRPPRC, ASPSCR1, IDO1, TIMM23, GZMB, PSTPIP2, POLK, SGMS1, CSF2RB, ACAP1, AQP1, ATP11B, CALHM6, S100A9, FBLN1, SNX13, PFDN5, EIF2B5, CWF19L1, HCFC1, PCDH17, MT1G, NUCKS1, SLAMF8, CD69, TAB2, CCDC167, CMC2, TBC1D15, IFI6, PAPOLA, LY6E, MFAP4, WIPI1, CYBA, SPP1, H2AC11, CD3E, SLC4A1AP, ITGAL, BGN, PRSS23, BIRC3, WAPL, NPC2, RBM27, MAD1L1, PPIB, ADAMTS9, CIAO2A, CD44, MLLT6, CTSB, CXCL3, TAP1, ZNF267, SUGP2, XRN1, SKIC2, CYTH1, F13A1, LMAN1, SFXN1, COL15A1, GFM2, CCDC93, LGALS8, DUSP2, TIMP1, MED24, SRRM2, VEGFA, DENND4B, CNOT6L, BPTF, ORMDL1, SEC61A1, SKAP1

Column: 13059_2023_3080_MOESM11_ESM.xlsx-Myeloid-Unnamed_1
Genes (255): ARHGAP15, FLT4, ACKR1, STAT1, SSR2, CFLAR, PIK3CD, ARHGEF10L, HDAC8, TCIRG1, INF2, INHBA, TSPO, PLD3, DPYD, TIMP1, TECPR1, RIOK2, L3MBTL2, CCR7, CST3, PI15, TNK2, PFDN5, NSMCE2, VPS52, ZNF281, SLC4A1, SPG7, RBM25, PRKCB, TRMU, XPO1, PDS5B, SFTPB, LAPTM5, LGALS8, RSL1D1, NPEPL1, IFFO1, IL3RA, H2BC15, CYLD, CCL18, RASSF1, ATG16L2, APOC2, EPB41, ARHGEF1, RIPOR3, CYTH1, STK10, SMAP2, CD40, MCTP1, AGFG1, ACAP2, SERPINE1, KLF6, BGN, TAP2, CXCL10, PAPOLA, PPP1CB, PFKP, HMGB1, CFD, DDX3Y, LMAN2, HNRNPA2B1, CCDC102B, NUPR1, SF3B1, FLT3LG, STAT6, PSTPIP2, APOC1, RNASET2, ATG7, SON, ACIN1, FBXO11, ITGB2, GRIPAP1, XPO6, SELE, TNRC6B, LXN, STK17B, ZNF384, CIITA, TYROBP, ADD1, ADAMTS2, TMBIM6, ISG15, CWF19L1, CALHM6, B2M, SLC2A3, TYK2, CDC23, PGS1, C1QA, CCL21, GBP5, STX16, DNM2, STAT2, JAK2, EHBP1L1, CBFB, MYO15B, SOD2, ABCA7, AP3M2, SMG6, HLA-DOA, ATG2A, CYBB, SLC34A2, EOGT, CD163, IFI6, MAPK14, LGMN, LCP1, APBA2, S100A9, ADAMTS9, BPTF, PUM2, IFNGR2, H1-10, OLAH, DENND4B, FNBP1, PSMA5, CXCL3, C1QC, PDPN, RHBDF2, CXCL9, DGKA, C3AR1, GRK2, SNX10, NFKB2, SUGP2, AIF1, GBP1, WBP2, FUS, HIF1A, ADAMTS4, PCBP1, GRN, IKBKG, S100A8, UNC13D, VPS13B, HLA-DRB5, PSMB9, GHITM, RNF10, TPP1, DUSP2, VPS16, TNFAIP2, APOE, SRSF5, CBLN3, MZF1, PSMD6, GRAMD1A, NUB1, CD44, LIMK2, ANTXR2, TBXAS1, ITGAX, CCL17, TMBIM4, RNASE1, TMIGD3, LTA, SRRM2, ATP5ME, GPNMB, MED15, ENO3, GNL1, CHKB, CD5, PNPLA6, IL21R, CPT1B, ORC1, LEPROT, MLLT6, SBNO2, SPP1, CHD2, SS18L1, KCNAB2, ATP6V1A, STK3, F13A1, JMJD6, KIDINS220, PDSS1, CXCL11, MAFG, VCP, MXD1, GPRC5A, WNK1, NFKBIA, ABRAXAS2, CSTB, APLP2, IFI27, SEPTIN2, IL2RA, LY6E, EEF2, HNRNPD, BTRC, MARCO, CEBPZOS, ERCC3, TSC1, CLEC4A, C1QB, DDX5, KMT2C, ERH, XBP1, ARPC1B, TMEM117, UBD, TAP1, RILP, FKBP5, SKAP1, ITPR2, ATP9B, BICRA, HLA-E, BRD3, GLUL, CD69, SPAG7, RALGDS, LYZ
